Gene lists read by software from the paper's tables and supplementary files (Rummagene). Names were converted to human gene symbols, whatever the organism studied; row order is not kept.

Genes (10): ESR1 H2AX SMAD3 NOP56 BRCA1 EIF4A3 HDAC5 XPO1 ARRB1 CCNA2
Column: 1471-2105-16-S17-S5.nxml--Breast_Cancer_Genes
Caption: [22]. The top 10 genes identified for each disease have been listed in Table **4**  The Top 10 Genes Identified for Breast Cancer, Lung Cancer and Hepatitis CTP53RAD21EWSR1BADCARM1STK11WDR5YY1BTBD2EEF1D

Genes (10): SMAD3 PAXIP1 ELAVL1 BRCA1 SIRT7 CUL3 UBC MYC CAND1 EP300
Column: 1471-2105-16-S17-S5.nxml--Lung_Cancer_Genes

Genes (10): BTBD2 CARM1 TP53 RAD21 EWSR1 STK11 BAD YY1 EEF1D WDR5
Column: 1471-2105-16-S17-S5.nxml--Hepatitis_C_Genes

Paper: PMC4674855
